Paper: PMC8684099
Gene lists read by software from the paper's tables and supplementary files (Rummagene). Names were converted to human gene symbols, whatever the organism studied; row order is not kept.

Column: 12935_2021_2342_MOESM6_ESM.xlsx-Table_S6-ID
Caption: predict the binding target mRNAs and then intersected with 1148 upregulated mRNAs (Additional file **6**)  Additional file 6: Table S6. Upregulated mRNAs in colon cancer tissues
Genes (1430): AADAT, ABCB6, ABCC1, ABCC2, ABHD12B, ABLIM2, ACD, ACSL6, ACTL10, ACTL8, ACTR3B, ACTR5, ADA, ADAM12, ADAMTS12, ADAMTS14, ADAMTS2, ADAMTSL2, ADAMTSL5, ADAT2, ADCY3, ADGRG1, ADISSP, ADRA2C, ADRM1, AEN, AGAP3, AGRN, AGT, AGTRAP, AHCY, AJUBA, AKR1E2, ALDH4A1, ALG3, ALKAL1, ALKBH2, ALPK3, AMH, AMPD2, ANAPC11, ANGPT2, ANKRD13B, ANKS6, ANLN, ANO9, ANOS1, ANXA10, ANXA3, AP1S3, APCDD1, APLN, APOA2, APOLD1, AQP5, AQP9, AREG, ARFGAP1, ARHGAP39, ARHGEF19, ARHGEF39, ARID3A, ARMC10, ARMC2, ARVCF, ASB9, ASCL2, ASF1B, ASGR1, ASIC1, ASNS, ASPHD1, ASPM, ATAD2, ATAD3A, ATAD3B, ATAD5, ATAT1, ATG9B, ATIC, ATP11A, ATP6V1C2, AUNIP, AURKA, AURKB, AXIN2, AZGP1, B4GALNT4, B9D1, BACE2, BAMBI, BATF, BBLN, BCL2L1, BCL2L12, BGN, BHLHE40, BICDL1, BID, BIRC5, BLM, BMAL2, BMP4, BMP7, BOP1, BORA, BRAT1, BRCA1, BRCA2, BRIP1, BRIX1, BRSK2, BUB1, BUB1B, BYSL, C2, C2CD4A, C2CD4B, C2orf15, C5orf34, C6orf141, C6orf15, CA9, CACNA1D, CACNG4, CAD, CADPS, CALB1, CALCB, CAPN12, CAPS, CARS2, CBFB, CBX2, CBX3, CBX4, CBX8, CCDC170, CCDC74A, CCDC85B, CCDC86, CCDC88B, CCL20, CCL24, CCL26, CCN4, CCNA2, CCNB1, CCNB1IP1, CCNB2, CCND1, CCNE1, CCNF, CCNI2, CCNL2, CCNO, CCNP, CCT2, CCT3, CCT6A, CD276, CD44, CD46, CD70, CDC20, CDC25A, CDC25B, CDC25C, CDC45, CDC6, CDC7, CDCA2, CDCA3, CDCA4, CDCA5, CDCA7, CDCA8, CDH11, CDH24, CDH3, CDK1, CDK2, CDK4, CDK5RAP1, CDKN2A, CDKN3, CDR2L, CDT1, CEBPB, CEL, CELSR1, CELSR3, CEMIP, CENPA, CENPE, CENPF, CENPH, CENPI, CENPN, CENPW, CEP250, CEP55, CEP72, CFAP263, CFB, CGAS, CGREF1, CHAC1, CHAF1B, CHCHD6, CHD7, CHEK1, CHI3L1, CHPF, CHST4, CHTF18, CIBAR1, CIMIP2C, CIP2A, CITED4, CKAP2, CKAP2L, CKMT2, CKS1B, CKS2, CLBA1, CLCN4, CLCN5, CLDN1, CLDN18, CLDN2, CLDN9, CLIC3, CLPB, CLSPN, CMSS1, CMTM7, CMTM8, CNN2, COCH, COL10A1, COL11A1, COL12A1, COL1A1, COL1A2, COL27A1, COL3A1, COL4A1, COL5A1, COL5A2, COL5A3, COL7A1, COL8A1, COL9A3, COMP, COMT, COXFA4L2, CPAP, CPLX1, CPNE1, CPNE7, CPXM1, CRABP2, CRIPTO, CSAG1, CSE1L, CSF3, CST1, CST2, CST6, CTHRC1, CTPS1, CTSH, CTSV, CTTNBP2, CTU1, CTU2, CXCL1, CXCL11, CXCL17, CXCL2, CXCL3, CXCL5, CXCL6, CXCL8, CXXC5, CYP27B1, CYP2S1, CYP2W1, CYP39A1, CYP4F3, CYP4X1, CYSRT1, DACH1, DBF4, DBF4B, DBNDD1, DCAF13, DCUN1D5, DDIAS, DDIT4, DDN, DDX10, DDX11, DDX21, DDX27, DDX31, DDX39A, DDX55, DDX56, DEPDC1B, DGAT2, DHCR7, DHX34, DIAPH3, DIO2, DIO3, DKC1, DKK1, DKK4, DLGAP5, DMKN, DNA2, DNAAF11, DNAAF5, DNAJC2, DNMT3B, DNTTIP1, DPCD, DPEP1, DPP7, DRD2, DSC3, DSCC1, DSG3, DSN1, DTD1, DTL, DTNB, DTYMK, DUOXA2, DUS3L, DUS4L, DUSP14, DUSP2, DUSP4, DYNLT2, E2F1, E2F5, E2F7, EBPL, ECE2, ECT2, EDAR, EDNRA, EEF1AKMT1, EEF1E1, EEPD1, EFNA3, EGFL6, EIF2S2, EIF2S3, EIF3B, EIF4EBP1, EIF5A2, ELOVL5, EME1, EME2, ENC1, ENGASE, ENOPH1, ENTR1, EPDR1, EPHA1, EPHB2, EPHB3, EPHB4, EPHX4, EPOP, ERCC6L, EREG, ERICH2, ERP27, ERV3-1, ESM1, ESPL1, ETV4, ETV5, EVA1A, EVPL, EVX1, EXO1, EXOSC2, EXOSC4, EXOSC5, EXOSC7, EXOSC8, EZH2, F12, F2RL2, F5, FADS1, FADS2, FADS3, FAM111B, FAM174C, FAM222A, FAM241B, FAM89A, FANCA, FANCD2, FANCI, FAP, FASN, FBL, FBXL16, FBXL6, FBXO2, FBXO41, FCHO1, FEN1, FERMT1, FGF18, FGF19, FGFR4, FGFRL1, FGGY, FIBCD1, FIGNL1, FIRRM, FJX1, FKBP10, FNDC10, FOLR1, FOSL1, FOXA2, FOXC1, FOXJ1, FOXM1, FOXP3, FOXP4, FOXQ1, FOXRED2, FOXS1, FPGS, FREM1, FRMD5, FSCN1, FSTL3, FTSJ1, FUT1, FXYD5, FZD10, FZD3, GABRE, GABRP, GAL, GALK1, GALNT6, GARIN5A, GDF10, GDF15, GDPD5, GFUS, GGCT, GGH, GINS1, GINS2, GINS4, GJB3, GJB4, GJB5, GLA, GNB1L, GNG4, GNL3, GOLGA7B, GOLGA8A, GOLGA8B, GOLT1A, GPCPD1, GPR143, GPR157, GPR180, GPSM2, GPT2, GPX2, GRAMD1A, GRB7, GRHL3, GRIN2D, GRINA, GRM8, GRP, GRPEL2, GSDMA, GSTP1, GTF2F2, GTF2IRD1, GTF3A, GTPBP3, GTPBP4, GTSE1, GYG2, GZMB, H1-3, H1-4, H1-5, H2AC12, H2AC13, H2AC14, H2AC16, H2AC17, H2AC20, H2AC21, H2AC25, H2AC4, H2AC7, H2AC8, H2AX, H2BC11, H2BC13, H2BC14, H2BC17, H2BC3, H2BC9, H3C1, H3C11, H3C2, H3C3, H3C4, H3C7, H3C8, H4C13, H4C2, H4C3, H4C4, H4C5, HACD3, HAGHL, HAPLN3, HASPIN, HAUS5, HAUS6, HEATR1, HELLS, HELZ2, HENMT1, HES4, HES6, HGH1, HILPDA, HJURP, HM13, HMGA1, HMGA2, HMMR, HOMER1, HOXA9, HOXB8, HPDL, HPN, HROB, HS6ST2, HSF4, HSP90AB1, HSPA6, HSPD1, HSPH1, HTR1D, HTRA3, HUNK, HYAL3, IARS1, IER3, IER5L, IFI6, IFITM1, IFITM2, IFITM3, IFRD2, IFT56, IGF2, IGFL1, IGFL2, IL11, IL1A, IL1RN, IL20RA, IL23A, IMPDH1, INHBA, INHBB, INPP5D, INTS13, IPO4, IPO5, IQANK1, IQGAP3, IRAK1, IRAK2, IRX2, ITGA11, ITGA2, ITGB8, JADE3, JAG2, JPH1, JSRP1, KAT2A, KCNJ11, KCNN4, KCNQ1, KCTD14, KHDC4, KIAA1549, KIF12, KIF14, KIF18A, KIF18B, KIF20A, KIF20B, KIF21B, KIF23, KIF24, KIF26B, KIF2C, KIF4A, KIFC1, KIFC2, KIFC3, KISS1, KLHL17, KLHL29, KLHL35, KLK10, KLK11, KLK12, KLK6, KLK7, KLK8, KNSTRN, KNTC1, KPNA2, KRT14, KRT15, KRT16, KRT17, KRT23, KRT40, KRT5, KRT6A, KRT6B, KRT7, KRT80, KRTAP5-1, LAGE3, LAPTM4B, LARGE2, LAS1L, LCN12, LCN15, LCN2, LDLRAD3, LEF1, LEMD1, LFNG, LGR5, LGR6, LHFPL7, LIF, LIME1, LIMK1, LIPG, LMNB2, LMTK3, LOXL2, LPCAT1, LRATD2, LRFN4, LRP11, LRP8, LRRC10B, LRRC15, LRRC20, LRRC61, LSM7, LTB4R, LY6D, LY6E, LY6G6C, LY6G6D, LYAR, LYPD3, LYPD6B, LYZ, LZTS3, MACC1, MACROD1, MAD2L1, MAD2L2, MAGEA12, MAGEA3, MAGEA6, MAGEB17, MANEAL, MAP7D2, MAPK15, MAT1A, MATCAP2, MATN3, MCM10, MCM2, MCM3, MCM4, MCM6, MCM7, MCM8, MDFI, ME1, MEGF6, MELK, MELTF, MEST, MET, METTL1, METTL26, METTL27, MEX3A, MEX3D, MFAP2, MFSD12, MGAT5, MIF, MKI67, MLXIPL, MMP1, MMP10, MMP11, MMP12, MMP14, MMP3, MMP7, MMP9, MND1, MOCS3, MORC4, MRGBP, MROH6, MRPL17, MRPS23, MRTO4, MSI2, MSLN, MST1, MSX1, MSX2, MT4, MTBP, MTERF3, MTFR2, MTG2, MTHFD1L, MTHFD2, MUC5AC, MUC6, MYADML2, MYBBP1A, MYBL2, MYC, MYCN, MYEOV, MYO7A, MYOM3, MZT1, MZT2A, NAA10, NACA2, NANOS3, NANP, NAP1L1, NAT10, NAT9, NBEAL2, NCAPD3, NCAPG, NCAPG2, NCAPH, NCR3LG1, NDUFAF8, NEBL, NECTIN4, NEIL3, NEK2, NELFCD, NFE2L3, NHS, NICOL1, NIFK, NKD1, NKD2, NKRF, NLE1, NMB, NME1, NMU, NOB1, NOC3L, NOC4L, NOD2, NOL6, NOLC1, NOP16, NOP2, NOP56, NOP58, NOTCH3, NOTUM, NPC1L1, NPEPL1, NPM1, NPM2, NPM3, NPRL3, NPSR1, NPTX2, NPW, NR2C2AP, NSDHL, NSMF, NSUN5, NT5DC2, NTHL1, NTMT1, NUDCD1, NUDT1, NUF2, NUFIP1, NUP155, NUP210, NUP58, NUP62CL, NUSAP1, NUTF2, NXPH4, NXT1, OBI1, ODAM, ODC1, OGT, OLFM4, OLFML2B, OLR1, OR51E1, ORC1, ORC6, ORM1, OSBPL3, OSM, OTUB2, OTUD6B, OVGP1, OXGR1, P3H1, PABPC1, PABPC1L, PACC1, PADI3, PAEP, PAFAH1B3, PAICS, PALD1, PALM3, PAN3, PAQR4, PARPBP, PASK, PAXX, PBK, PBX4, PCED1A, PCID2, PCMTD2, PCNA, PCNX2, PCSK1, PCSK4, PCSK9, PDCD11, PDCD2L, PDCD5, PDF, PDP1, PDPN, PDRG1, PDX1, PDZK1IP1, PERP, PF4, PFDN2, PFDN4, PGAM5, PGF, PGGHG, PHF19, PHGDH, PHKA1, PHLDA1, PHLDA2, PIERCE1, PIF1, PILRB, PIMREG, PIPOX, PITX1, PIWIL1, PKMYT1, PKP1, PLAAT3, PLAGL2, PLAU, PLCB4, PLCG1, PLEKHB1, PLEKHG4, PLEKHG5, PLEKHN1, PLEKHS1, PLK1, PLK4, PLOD3, PLPP2, PLPP4, PLS3, PLXNA1, PLXNA3, PMAIP1, PMEPA1, PNMA5, PNO1, PNPT1, PODNL1, PODXL2, POGLUT2, POLA1, POLB, POLD1, POLD2, POLE2, POLQ, POLR1B, POLR1C, POLR1D, POLR1G, POLR3G, POMP, POP1, POSTN, POU5F1B, PPA1, PPAT, PPBP, PPIL1, PPM1H, PPP1R13L, PPP1R35, PPP2R3B, PPRC1, PRC1, PRDX4, PRELID3A, PRKDC, PRMT1, PRMT3, PROCR, PROSER1, PROX1, PRR11, PRR22, PRR36, PRR7, PRR9, PRRX1, PRSS2, PRSS21, PRSS22, PRSS33, PRSS56, PSAT1, PSMA7, PSMG1, PSMG3, PSMG4, PSPH, PSRC1, PTK7, PTP4A3, PTPN13, PTPRO, PTPRU, PTTG1, PUM3, PUS1, PUS7, PVR, PYCR1, PYCR3, QPCT, QPRT, QSOX2, QTGAL, R3HDML, RAB15, RAB36, RAB5IF, RAC3, RACGAP1, RAD18, RAD51AP1, RAD54L, RAE1, RAET1L, RAN, RANBP1, RANGAP1, RASL10B, RASSF10, RBBP8NL, RBCK1, RBL1, RBM28, RBP1, RBP4, RCBTB1, RCC1, RCL1, RCN1, RCOR2, RECQL4, REG1A, REG1B, REG3A, REG4, RELL2, REN, REX1BD, RFC3, RFC4, RFWD3, RGL3, RGS16, RHBDF2, RHBDL1, RHEBL1, RHOD, RHPN1, RIBC2, RIN1, RIPK2, RNASEH2A, RNF183, RNF208, RNF32, RNF39, RNF43, ROMO1, RPF2, RPL22L1, RPL36A, RPL8, RPN2, RPP40, RPS15, RPS2, RPS21, RPS6KL1, RPUSD1, RRM2, RRP1, RRP12, RRP9, RRS1, RTKN, RTL10, RTN4R, RUBCNL, RUNX1, RUVBL1, RUVBL2, S100A11, S100A2, S100A3, S100P, SAA1, SAA2, SAC3D1, SACK1H, SALL4, SAMD10, SAPCD2, SAXO5, SBK1, SBSPON, SCARB1, SCD, SCML1, SCX, SEC14L2, SEMA3F, SERPINB5, SERPINE1, SERPINE2, SERPINF2, SERPINH1, SETD6, SEZ6L2, SFRP4, SFTA2, SGO1, SHB, SHCBP1, SHH, SHISA2, SHLD1, SHMT2, SHROOM4, SIGMAR1, SIM2, SINHCAF, SKA1, SKA3, SKAP1, SKP2, SLC11A2, SLC12A2, SLC12A8, SLC13A3, SLC14A1, SLC17A9, SLC1A5, SLC1A7, SLC22A3, SLC25A22, SLC25A27, SLC25A29, SLC25A32, SLC27A5, SLC28A3, SLC29A1, SLC2A1, SLC2A12, SLC2A8, SLC30A2, SLC35D3, SLC35E4, SLC38A5, SLC39A10, SLC39A2, SLC3A2, SLC43A1, SLC4A11, SLC52A2, SLC5A6, SLC6A14, SLC6A20, SLC6A6, SLC7A1, SLC7A11, SLC7A5, SLC7A6, SLC9A7, SLCO1B3, SLCO4A1, SMKR1, SMOC1, SMOX, SMYD5, SNAI1, SND1, SNRPB, SNRPF, SNTB1, SORD, SOX12, SOX4, SOX9, SP5, SP6, SPACA3, SPAG5, SPARC, SPATA25, SPATA33, SPC24, SPC25, SPDL1, SPHK1, SPIN3, SPIN4, SPINDOC, SPNS2, SPNS3, SPON2, SPP1, SPRR1A, SPRR1B, SPRR2A, SPRR2D, SPRR2E, SPRR3, SPRY4, SPTBN2, SQLE, SRCIN1, SRM, SRMS, SRPX2, SSBP4, SSTR5, STC1, STC2, STIL, STK32C, STMN3, STOX1, STRA6, STRIP2, STX16, STX1A, SULF1, SULT1C2, SULT2B1, SUSD3, SUV39H1, SUV39H2, SYNE4, SYT7, SYTL1, TACC3, TACSTD2, TAF1A, TAF1D, TAFA5, TARBP1, TBC1D16, TBC1D30, TCF3, TCF7, TCFL5, TCN1, TCOF1, TDO2, TEAD4, TEDC2, TELO2, TESC, TEX10, TEX30, TFAP4, TFF1, TFF2, TFR2, TGDS, TGFBI, TGIF2, TGS1, THBS2, THEM6, THY1, TICRR, TIGD1, TIMELESS, TIMP1, TKT, TLCD1, TLCD3A, TLX1, TM4SF1, TM4SF4, TM7SF2, TMEM132A, TMEM147, TMEM158, TMEM160, TMEM161A, TMEM198, TMEM201, TMEM255B, TMEM41A, TMEM52, TMEM63A, TMEM74B, TMEM9, TMEM97, TMPRSS13, TMPRSS3, TMTC4, TNFAIP6, TNFRSF10B, TNFRSF10C, TNFRSF11B, TNFRSF12A, TNFRSF19, TNFSF11, TNFSF15, TNFSF4, TNFSF9, TNNC2, TNNT1, TNS4, TOMM34, TONSL, TOP1MT, TOP2A, TP53RK, TPX2, TRAF5, TRAIP, TRAP1, TRIB3, TRIM28, TRIM29, TRIM54, TRIM59, TRIP13, TRIP6, TRMT1, TRMT112, TRMT6, TRNP1, TROAP, TRPM2, TSEN2, TSNARE1, TSPAN5, TSPOAP1, TTC9, TTI1, TTK, TTLL4, TTPAL, TTYH3, TWIST1, TWNK, TXLNG, TXNRD3, TYRO3, UBD, UBE2C, UBE2S, UBE2T, UBE3D, UBTD1, UBXN11, UCHL3, UCKL1, UCN, UGGT2, UHRF1, ULBP2, ULBP3, UNC5CL, UNC93A, UPK3A, URB1, URB2, USPL1, UTP14A, UTP4, VARS1, VCAN, VEGFA, VENTX, VGF, VMA21, VSNL1, VSTM2L, VWA2, WDR12, WDR27, WDR4, WDR43, WDR54, WDR62, WDR72, WDR74, WDR75, WDR77, WDR90, WFDC3, WFS1, WIF1, WNT11, WNT2, WNT5A, XKRX, XPNPEP3, XPO4, XPO5, XPOT, XRCC2, YAE1, YDJC, YTHDF1, ZBTB12, ZC3H8, ZC3HAV1L, ZDHHC9, ZFP69B, ZFPM1, ZIC2, ZMIZ2, ZMYND19, ZNF121, ZNF239, ZNF251, ZNF280C, ZNF316, ZNF367, ZNF460, ZNF473, ZNF485, ZNF579, ZNF593, ZNF692, ZNF697, ZNF703, ZNF74, ZP3, ZSWIM4

Column: 12935_2021_2342_MOESM1_ESM.xlsx-Table_S1-APC_co_inhibition
Caption: score for each sample by ssGSEA is based on 29 immune signatures (Additional file **1**)  Additional file 1: Table S1. The 29 immune signatures represented by 29 different gene sets
Genes (5): CD274, LGALS9, NECTIN3, PDCD1LG2, VSIR

Column: 12935_2021_2342_MOESM1_ESM.xlsx-Table_S1-APC_co_stimulation
Caption: score for each sample by ssGSEA is based on 29 immune signatures (Additional file **1**)  Additional file 1: Table S1. The 29 immune signatures represented by 29 different gene sets
Genes (11): CD40, CD58, CD70, ICOSLG, SLAMF1, TNFSF14, TNFSF15, TNFSF18, TNFSF4, TNFSF8, TNFSF9

Column: 12935_2021_2342_MOESM1_ESM.xlsx-Table_S1-B_cells
Caption: score for each sample by ssGSEA is based on 29 immune signatures (Additional file **1**)  Additional file 1: Table S1. The 29 immune signatures represented by 29 different gene sets
Genes (10): BACH2, BANK1, BLK, BTLA, CD79A, CD79B, FCRL1, FCRL3, HVCN1, RALGPS2

Column: 12935_2021_2342_MOESM1_ESM.xlsx-Table_S1-CCR
Caption: score for each sample by ssGSEA is based on 29 immune signatures (Additional file **1**)  Additional file 1: Table S1. The 29 immune signatures represented by 29 different gene sets
Genes (259): BMP1, BMP10, BMP15, BMP2, BMP2K, BMP3, BMP4, BMP5, BMP6, BMP7, BMP8A, BMP8B, BMPER, BMPR1A, BMPR1B, BMPR2, CCL1, CCL11, CCL13, CCL14, CCL15, CCL16, CCL17, CCL18, CCL19, CCL2, CCL20, CCL21, CCL22, CCL23, CCL24, CCL25, CCL26, CCL27, CCL28, CCL3, CCL3L1, CCL3L3, CCL4, CCL4L1, CCL5, CCL7, CCL8, CCR1, CCR10, CCR2, CCR3, CCR4, CCR5, CCR6, CCR7, CCR8, CCR9, CCRL2, CSF1, CSF1R, CSF2, CSF2RA, CSF2RB, CSF3, CSF3R, CX3CL1, CX3CR1, CXCL1, CXCL10, CXCL11, CXCL12, CXCL13, CXCL14, CXCL16, CXCL17, CXCL2, CXCL3, CXCL5, CXCL6, CXCL8, CXCL9, CXCR1, CXCR2, CXCR3, CXCR4, CXCR5, CXCR6, EPO, EPOR, HACL2, IFNA1, IFNA10, IFNA13, IFNA14, IFNA16, IFNA17, IFNA2, IFNA21, IFNA4, IFNA5, IFNA6, IFNA7, IFNA8, IFNAR1, IFNAR2, IFNB1, IFNE, IFNG, IFNGR1, IFNGR2, IFNK, IFNL1, IFNL2, IFNL3, IFNLR1, IFNW1, IL10, IL10RA, IL10RB, IL11, IL11RA, IL12A, IL12B, IL12RB1, IL12RB2, IL13, IL13RA1, IL13RA2, IL15, IL15RA, IL16, IL17A, IL17B, IL17C, IL17D, IL17F, IL17RA, IL17RB, IL17RC, IL17RD, IL17RE, IL17REL, IL18, IL18BP, IL18R1, IL18RAP, IL19, IL1A, IL1B, IL1R1, IL1R2, IL1RAP, IL1RAPL1, IL1RAPL2, IL1RN, IL2, IL20, IL20RA, IL20RB, IL21, IL21R, IL22, IL22RA1, IL22RA2, IL23A, IL23R, IL24, IL25, IL26, IL27, IL27RA, IL2RA, IL2RB, IL2RG, IL3, IL31, IL31RA, IL32, IL33, IL33R, IL34, IL36A, IL36B, IL36G, IL36R, IL36RN, IL37, IL38, IL3RA, IL4, IL4I1, IL4R, IL5, IL5RA, IL6, IL6R, IL6ST, IL7, IL7R, IL9, IL9R, ILDR1, ILDR2, ILF2, ILF3, ILK, ILKAP, NOCT, TGFA, TGFB1, TGFB1I1, TGFB2, TGFB3, TGFBI, TGFBR1, TGFBR2, TGFBR3, TGFBRAP1, TIPE1, TIPE2, TIPE3, TNF, TNFAIP1, TNFAIP2, TNFAIP3, TNFAIP6, TNFAIP8, TNFRSF10A, TNFRSF10B, TNFRSF10C, TNFRSF10D, TNFRSF11A, TNFRSF11B, TNFRSF12A, TNFRSF13B, TNFRSF13C, TNFRSF14, TNFRSF17, TNFRSF18, TNFRSF19, TNFRSF1A, TNFRSF1B, TNFRSF21, TNFRSF25, TNFRSF4, TNFRSF6B, TNFRSF8, TNFRSF9, TNFSF10, TNFSF11, TNFSF12, TNFSF12-TNFSF13, TNFSF13, TNFSF13B, TNFSF14, TNFSF15, TNFSF18, TNFSF4, TNFSF8, TNFSF9, TPO, XCL1, XCL2

Column: 12935_2021_2342_MOESM1_ESM.xlsx-Table_S1-Check-point
Caption: score for each sample by ssGSEA is based on 29 immune signatures (Additional file **1**)  Additional file 1: Table S1. The 29 immune signatures represented by 29 different gene sets
Genes (47): ADORA2A, BTLA, BTNL2, CD160, CD200, CD200R1, CD244, CD27, CD274, CD276, CD28, CD40, CD40LG, CD44, CD48, CD70, CD80, CD86, CTLA4, HAVCR2, HHLA2, ICOS, ICOSLG, IDO1, IDO2, KIR3DL1, LAG3, LAIR1, LGALS9, NRP1, PDCD1, PDCD1LG2, TIGIT, TMIGD2, TNFRSF14, TNFRSF18, TNFRSF25, TNFRSF4, TNFRSF8, TNFRSF9, TNFSF14, TNFSF15, TNFSF18, TNFSF4, TNFSF9, VSIR, VTCN1

Column: 12935_2021_2342_MOESM1_ESM.xlsx-Table_S1-HLA
Caption: score for each sample by ssGSEA is based on 29 immune signatures (Additional file **1**)  Additional file 1: Table S1. The 29 immune signatures represented by 29 different gene sets
Genes (20): HFE, HLA-A, HLA-B, HLA-C, HLA-DMA, HLA-DMB, HLA-DOA, HLA-DOB, HLA-DPA1, HLA-DPB1, HLA-DQA1, HLA-DQA2, HLA-DQB1, HLA-DQB2, HLA-DRA, HLA-DRB1, HLA-DRB5, HLA-E, HLA-F, HLA-G

Column: 12935_2021_2342_MOESM1_ESM.xlsx-Table_S1-Inflammation-promoting
Caption: score for each sample by ssGSEA is based on 29 immune signatures (Additional file **1**)  Additional file 1: Table S1. The 29 immune signatures represented by 29 different gene sets
Genes (15): CCL5, CD19, CD8B, CXCL10, CXCL13, CXCL9, GNLY, GZMB, IFNG, IL12A, IL12B, IRF1, PRF1, STAT1, TBX21

Column: 12935_2021_2342_MOESM1_ESM.xlsx-Table_S1-Macrophages
Caption: score for each sample by ssGSEA is based on 29 immune signatures (Additional file **1**)  Additional file 1: Table S1. The 29 immune signatures represented by 29 different gene sets
Genes (9): CD68, CLEC5A, CYBB, FUCA1, GPNMB, HS3ST2, LGMN, MMP9, TM4SF19

Column: 12935_2021_2342_MOESM1_ESM.xlsx-Table_S1-Neutrophils
Caption: score for each sample by ssGSEA is based on 29 immune signatures (Additional file **1**)  Additional file 1: Table S1. The 29 immune signatures represented by 29 different gene sets
Genes (9): EVI2B, HSD17B11, KDM6B, MEGF9, MNDA, NLRP12, PADI4, SELL, TRANK1

Column: 12935_2021_2342_MOESM1_ESM.xlsx-Table_S1-Parainflammation
Caption: score for each sample by ssGSEA is based on 29 immune signatures (Additional file **1**)  Additional file 1: Table S1. The 29 immune signatures represented by 29 different gene sets
Genes (40): AIM2, ANXA1, BLNK, BST2, CCND1, CD14, CD276, CD44, CXCL10, CXCL9, HMOX1, ICAM1, IFIT1, IFIT2, IFIT3, IFITM3, IL1RN, IL33, ISG15, ITGA2, LGMN, MMP7, MX1, MX2, NOX1, OAS1, OAS2, OAS3, PLA2G2A, PLA2G2D, PLAT, PLAUR, PPARG, PTGES, REL, RETNLB, SCARB1, TIRAP, TLR2, TNFRSF12A

Column: 12935_2021_2342_MOESM1_ESM.xlsx-Table_S1-pDCs
Caption: score for each sample by ssGSEA is based on 29 immune signatures (Additional file **1**)  Additional file 1: Table S1. The 29 immune signatures represented by 29 different gene sets
Genes (10): CLEC4C, CXCR3, GZMB, IL3RA, IRF7, IRF8, LILRA4, PHEX, PLD4, PTCRA

Column: 12935_2021_2342_MOESM1_ESM.xlsx-Table_S1-T_cell_co-inhibition
Caption: score for each sample by ssGSEA is based on 29 immune signatures (Additional file **1**)  Additional file 1: Table S1. The 29 immune signatures represented by 29 different gene sets
Genes (10): BTLA, CD160, CD244, CD274, CTLA4, HAVCR2, LAG3, LAIR1, TIGIT, VSIR

Column: 12935_2021_2342_MOESM1_ESM.xlsx-Table_S1-T_cell_co-stimulation
Caption: score for each sample by ssGSEA is based on 29 immune signatures (Additional file **1**)  Additional file 1: Table S1. The 29 immune signatures represented by 29 different gene sets
Genes (13): CD2, CD226, CD27, CD28, CD40LG, ICOS, SLAMF1, TNFRSF18, TNFRSF25, TNFRSF4, TNFRSF8, TNFRSF9, TNFSF14

Column: 12935_2021_2342_MOESM1_ESM.xlsx-Table_S1-Th1_cells
Caption: score for each sample by ssGSEA is based on 29 immune signatures (Additional file **1**)  Additional file 1: Table S1. The 29 immune signatures represented by 29 different gene sets
Genes (8): CD38, CSF2, CTLA4, IFNG, IL12RB2, LTA, STAT4, TBX21

Column: 12935_2021_2342_MOESM1_ESM.xlsx-Table_S1-Th2_cells
Caption: score for each sample by ssGSEA is based on 29 immune signatures (Additional file **1**)  Additional file 1: Table S1. The 29 immune signatures represented by 29 different gene sets
Genes (6): CXCR6, GATA3, IL26, LAIR2, PMCH, SMAD2

Column: 12935_2021_2342_MOESM1_ESM.xlsx-Table_S1-TIL
Caption: score for each sample by ssGSEA is based on 29 immune signatures (Additional file **1**)  Additional file 1: Table S1. The 29 immune signatures represented by 29 different gene sets
Genes (118): ACAP1, ARHGAP15, ARHGAP25, ARHGAP30, ARHGAP9, CCL5, CCR2, CCR7, CD2, CD247, CD27, CD28, CD38, CD3D, CD3E, CD3G, CD40, CD48, CD52, CD53, CD6, CD79A, CD86, CD8A, CFH, CFHR1, CLEC2D, CORO1A, CSF2RB, CST7, CYBB, DOCK11, DOCK2, DOK2, EVI2B, F5, FCRL3, FCRL5, FYB1, GIMAP4, GIMAP5, GIMAP6, GIMAP7, GLYR1, GPR171, GPR18, GPSM3, GZMK, HCLS1, HCST, ICOS, IFFO1, IKZF1, IL10RA, IL16, IL2RB, IL2RG, IL7R, INPP5D, IRF4, ITGA4, ITK, ITM2C, KLHL6, KLRD1, KLRK1, LAT, LAX1, LCK, LCP2, LILRB1, LPXN, LY9, MAL, MFNG, MPEG1, MS4A1, MS4A6A, MZB1, NCF4, NCKAP1L, NLRC3, P2RY8, PAG1, PARVG, PAX5, PIK3CD, PLAC8, PLEK, PRKCB, PRKCQ, PTPRC, PTPRCAP, PVRIG, RIPOR2, SASH3, SELL, SELPLG, SH2D1A, SIRPG, SIT1, SLAMF1, SLAMF6, SPNS1, STAT4, STK10, TARP, TBC1D10C, TBX21, TCL1A, THEMIS2, TIGIT, TNFRSF4, TRAF3IP3, TRAT1, VAMP5, XCL1, XCL2

Column: 12935_2021_2342_MOESM1_ESM.xlsx-Table_S1-Treg
Caption: score for each sample by ssGSEA is based on 29 immune signatures (Additional file **1**)  Additional file 1: Table S1. The 29 immune signatures represented by 29 different gene sets
Genes (70): ACP5, ACSL4, ADAT2, ADPRH, AHCYL1, ANKRD10, BATF, BCL2L1, CADM1, CASP1, CCR8, CD177, CD274, CHRNA6, CHST2, CHST7, CSF1, CSF2RB, CTLA4, CTSC, ENTPD1, ERI1, ETV7, FKBP1A, GCNT1, GRSF1, HS3ST3B1, HSDL2, HTATIP2, ICOS, IKZF2, IL12RB2, IL1R1, IL1R2, IL21R, JAK1, KSR1, LAPTM4B, LAX1, LAYN, LEPROT, LIMA1, LTA, LY75, MAGEH1, NAB1, NDFIP2, NETO2, NFAT5, NFE2L3, NPTN, PTPRJ, RNF145, RRAGB, SLC35F2, SOCS2, SSH1, SSTR3, TFRC, THADA, TIGIT, TMEM184C, TMPRSS6, TMT1A, TNFRSF18, TNFRSF4, TRAF3, VDR, ZBTB38, ZNF282

Column: 12935_2021_2342_MOESM1_ESM.xlsx-Table_S1-Type_I_IFN_Reponse
Caption: score for each sample by ssGSEA is based on 29 immune signatures (Additional file **1**)  Additional file 1: Table S1. The 29 immune signatures represented by 29 different gene sets
Genes (10): DDX4, IFIT1, IFIT2, IFIT3, IRF7, ISG20, MX1, MX2, RSAD2, TNFSF10
